Paper: PMC10324233
Source: Rummagene, which extracts columns of genes from supplementary tables. Genes are given as human symbols even where the study used another organism, and not in the table's order.

Column: 12931_2023_Article_2402.pdf-2-Apoptosis
Genes (8): AKT2, CIDEC, TRADD, HTRA2, CASP4, DLC1, PTGIS, STK24

Column: 12931_2023_Article_2402.pdf-2-Cell_death_index
Genes (18): LRRK2, CASP4, BAG4, TNFRSF8, RRAGB, PINK1, CIDEC, AKT2, ATP6V1B1, TNFRSF12A, TRADD, STK24, HTRA2, PTGIS, ATP6V0D1, GPSM1, MAPK3, DRAM2

Column: 12931_2023_2402_MOESM2_ESM.xlsx-Table_S2-Unnamed_1
Caption: downloaded using the keyword “KEGG_Cytokine-cytokine receptor interaction” (https://www.gsea-msigdb.org). These genes are listed in Table **S2**  Supplementary Material 2
Genes (148): BCL2, TNFSF10, IL1RAP, DNASE2, TOP2A, IKBKG, FADD, XKR4, IL6, ENDOG, XKR9, PRKACB, CASP2, NMNAT1, BIRC2, BAX, IL1B, TNFRSF10A, CHP2, HMGB1, SIRT2, CSF2RB, IL1R1, XKR6, BID, CYCS, CASP5, PTGIS, RELA, ZC3H12A, CAPN1, XIAP, TNFRSF10B, IRAK4, NFKB1, PIK3R5, STK24, RNF34, CASP8, PPP3CA, PIK3R2, ENDOD1, CASP7, HTRA2, FAS, AKT1, PAK2, CASP12, TNFRSF1A, ACIN1, CECR2, NTRK1, KPNB1, CASP1, AIFM1, PIK3CB, CIDEA, HMGB2, CHUK, BLCAP, ERN2, PIK3CA, TNFRSF10D, CASP9, TP53, PIK3R3, CASP6, ATM, DNASE2B, PPP3CB, BNIP1, PPP3R1, CASP10, PIK3CD, TAOK1, PIK3R1, DFFA, IRAK3, PIK3CG, PLSCR1, CASP4, TNFRSF10C, PRKACA, IL3, CAPN2, PRKAR2B, NFKBIA, RIPK1, PRKAR2A, FAP, CDK5RAP3, PRKAR1B, BAD, PRKAR1A, COLEC11, EXOG, TRPC5, AKT3, RFFL, HSF1, BBC3, BOK, AKT2, CFLAR, CIDEB, DEDD2, AIFM3, NGF, FOXL2, PRKACG, DNASE1L3, FZD3, BCL2L1, XKR5, CAPN10, CASP14, APAF1, SHARPIN, FASLG, XKR7, GCG, TRAF2, ACVR1C, IKBKB, MADD, TP53BP2, PPP3CC, DNM1L, DFFB, DLC1, MAP3K14, CIDEC, IL1A, PRKX, MYD88, PPP3R2, IRAK1, DICER1, GPER1, IL3RA, CHP1, XKR8, BIRC3, KPNA1, IRAK2, CASP3, TNF, TRADD

Column: 12931_2023_2402_MOESM2_ESM.xlsx-Table_S2-Unnamed_2
Caption: downloaded using the keyword “KEGG_Cytokine-cytokine receptor interaction” (https://www.gsea-msigdb.org). These genes are listed in Table **S2**  Supplementary Material 2
Genes (166): TNFRSF13B, NR1H4, TNFRSF6B, ACTN4, PSMD8, TNFSF9, MAP3K14, SPATA2, CHUK, PSMA4, PSMA2, CD27, TNFSF15, PSME4, STAT1, ZNF675, TNFSF14, PYCARD, PSMB7, TMSB4X, EDA2R, CASP8, RELA, TXNDC17, TNFSF8, EDA, TRADD, PSMD4, PSMC2, CCDC3, SHARPIN, TRAF3, CD40, PSMD11, TNFAIP3, PSMA3, RNF31, SPHK1, TNFRSF13C, KRT18, IKBKB, PTPN2, PELI3, CARD14, PSMB8, RBCK1, HSPA1B, TNFRSF4, PSMA8, ADIPOQ, TRAIP, NOL3, TNFRSF17, TP53, PSME3, CDIP1, TRAF1, MADD, TNF, PSMD14, FOXO3, EDARADD, CPNE1, NFKBIA, TNFRSF1B, SPPL2B, TNFRSF19, PSMB5, PTK2B, OTULIN, PSMA6, PSMA7, LTB, TNFSF13, PSMA1, PSMB9, LTBR, TNFRSF12A, EDAR, TRIM32, PSMB11, IKBKG, TAX1BP1, BIRC2, TRAF5, CYLD, HIPK1, CASP4, COMMD7, ADAM17, RFFL, PSMA5, ST18, PSMC4, LTA, TNFRSF18, CASP1, BAG4, PSMC6, AIM2, APOA1, SPPL2A, PSME2, PSMC1, PIAS3, TNFRSF9, TNFRSF25, CD40LG, KRT8, PIAS4, TNFSF12, BIRC3, PSMD7, PSMD3, LIMS1, PSMC5, TNFRSF1A, TNFRSF11B, TNFRSF11A, PSMB6, GAS6, PSMC3, TNFSF4, PSMD12, HSPA1A, LAPTM5, PSMD5, RIPK1, PSMB1, TRAF4, PSMF1, UMOD, CLIP3, PSMD13, PSME1, GPS2, PLVAP, GSTP1, TNFSF18, TNFRSF8, PSMD9, TRAF2, TNFSF13B, CD70, CARD8, PSMB10, PSMB2, PSMD6, TNFRSF14, PSMD2, PSMB4, ILK, TNFSF11, PSMD10, PSMB3, PYDC2, SYK, PSMD1, CARD16, UBE2K, F2RL1, FAS, JAK2, TRAF6, PYDC1, CLDN18

Column: 12931_2023_2402_MOESM2_ESM.xlsx-Table_S2-Unnamed_3
Caption: downloaded using the keyword “KEGG_Cytokine-cytokine receptor interaction” (https://www.gsea-msigdb.org). These genes are listed in Table **S2**  Supplementary Material 2
Genes (262): TNFSF12, IFNA8, IL21R, VEGFC, TNFRSF18, TNFSF10, TNFRSF12A, IL20, IL23R, IFNW1, CCL19, CXCL11, MET, FLT1, CCL17, IL20RB, IFNL1, CCL15, IL13, LIFR, CSF2RA, IL12RB2, PF4, IL10, TNFRSF19, IL17A, IFNA6, IL22RA1, CXCL6, CCR3, VEGFA, IL2RA, CXCR3, CXCL5, EDA, IL1A, IL12B, TNFRSF10C, IFNA2, CSF2RB, IL25, TNFSF13, IL9, IL6R, LTA, KDR, IL18R1, IFNK, IFNA1, FASLG, IFNL2, TNFRSF4, AMH, IL15RA, IL10RB, CXCL14, IFNA5, CXCL12, IL1R1, CCL27, IFNA16, IL20RA, TGFB1, CCR4, TNFRSF1A, EGF, ACVR2A, IFNA10, PDGFA, BMPR1B, CNTFR, IL12A, CCL4, IL22RA2, TNFRSF9, IL13RA1, TNFSF14, TNFRSF10B, PRL, IL15, IL17B, CCR1, LEPR, CTF1, CRLF2, INHBB, IL6, CCL18, IFNLR1, EDAR, TNFRSF10A, TNFSF8, CCL13, LTBR, TGFB3, CCL24, EGFR, TNFSF13B, IL19, IL12RB1, TNFRSF17, TPO, IL11, IFNE, CCL21, CXCR2, CXCL10, TNFSF11, CXCL13, FLT3, IL6ST, CCL14, PDGFB, IL2RB, CCL3L3, PDGFRA, ACVR1, LTB, TNFRSF8, ACVR1B, CX3CR1, PPBP, IFNA14, FLT3LG, IL7, AMHR2, IL21, IL4R, CCR10, CCL3, CCL28, TNFRSF1B, GHR, TNFSF9, CCL7, CSF1, INHBA, TGFBR1, CCL16, TNFSF18, XCL1, IFNA17, CXCL8, CCR8, IL10RA, TNFSF4, IL17RA, CNTF, IFNGR2, CXCR6, CXCR4, PF4V1, TNFRSF13B, HGF, CCR6, IL3, CD40LG, IFNAR1, CCL1, FAS, IL23A, VEGFB, TNF, CCL20, BMPR1A, CCR9, VEGFD, CCL23, IL22, IFNG, IFNAR2, PDGFC, CCL25, TNFRSF14, IL4, TNFRSF6B, IL2RG, CSF3R, CXCL3, EPOR, CCL4L1, CCL2, PLEKHO2, EDA2R, IL5RA, CXCL1, IL1B, IL18RAP, RELT, GDF5, IFNA7, IFNA21, IFNB1, CCR5, CSF1R, LIF, IL11RA, IL26, CCR2, TNFRSF10D, IL3RA, IL24, TNFRSF25, IFNGR1, TGFBR2, LEP, CLCF1, PDGFRB, ACVRL1, TNFRSF21, BMP2, CD27, IL5, CSF3, CSF2, NGFR, CD70, CCL8, IFNA4, CCL22, TGFB2, IL2, TSLP, EPO, TNFSF15, CX3CL1, IL18, CD40, IL7R, ACVR2B, GH1, CXCL16, MPL, CCL5, CXCR1, BMP7, CCL11, BMPR2, TNFRSF11A, XCL2, GH2, CXCL2, OSM, IL17RB, CXCR5, FLT4, CCL26, TNFRSF11B, IFNL3, PRLR, TNFRSF13C, CCR7, KIT, OSMR, CXCL9, IFNA13, IL1R2, INHBC, IL1RAP, KITLG, IL9R, INHBE

Column: 12931_2023_2402_MOESM2_ESM.xlsx-Table_S8-Supplementary_Table_6_The_44_differentially_expressed_cytokines_between_high-_and_low-risk_groups
Caption: downloaded using the keyword “KEGG_Cytokine-cytokine receptor interaction” (https://www.gsea-msigdb.org). These genes are listed in Table **S2**  Supplementary Material 2
Genes (39): IL2RB, CCL5, IL7R, INHBA, CSF2RB, ACVRL1, CXCL2, CCR1, NGFR, OSMR, CCL20, CSF1, PDGFB, TNFRSF1B, IL4R, KIT, LTB, LIF, CCL2, CSF3R, TNFRSF12A, CCL21, IL10RA, CCL26, IL1R1, VEGFC, IL2RG, BMP2, CXCL16, PDGFRB, TNFRSF10D, CCL18, PDGFC, PDGFA, TNFSF12, CSF1R, BMP7, TNFRSF14, TGFBR2
